Paper: PMC9852901
Source: Rummagene, which extracts columns of genes from supplementary tables. Genes are given as human symbols even where the study used another organism, and not in the table's order.

Column: Table2.DOCX-0-Gene_Name
Caption: Click here for additional data file
Genes (8): SLC2A2, SLC2A1, PAX6, ACTB, SLC2A4, SLC2A3, PAX3, POU5F1
